Gene lists read by software from the paper's tables and supplementary files (Rummagene). Names were converted to human gene symbols, whatever the organism studied; row order is not kept.

Genes (1098): AAAS, AARS1, ABCD3, ABCE1, ACAA1, ACAP1, ACAT1, ACAT2, ACIN1, ACLY, ACO2, ACOT7, ACP1, ACSF3, ACSL4, ACTG1, ACTL6A, ACTN4, ACTR10, ACTR1A, ACTR2, ACTR3, ADA, ADAR, ADH5, ADSL, AGL, AGPS, AHCY, AHSA1, AIMP1, AIMP2, AIP, AK2, AKR1A1, AKR1B1, AKR7A2, ALAD, ALB, ALDH18A1, ALDH5A1, ALDH9A1, ALDOA, ALG1, ANKRD28, ANP32A, ANP32B, ANP32E, ANXA1, ANXA11, ANXA2, ANXA6, ANXA7, AP1G1, AP2A1, AP2A2, AP2B1, AP2M1, APBB1IP, APEH, APEX1, APRT, ARCN1, ARF3, ARF5, ARG1, ARHGDIB, ARHGEF1, ARHGEF6, ARIH1, ARPC1A, ARPC1B, ARPC2, ARPC3, ASNS, ATE1, ATG3, ATIC, ATP1A1, ATP2A2, ATP5F1A, ATP5F1B, ATP5F1C, ATP5F1E, ATP5MF, ATP6V1A, AURKA, AURKB, AZGP1, BAG2, BANF1, BAZ1B, BCKDHB, BCLAF1, BDH2, BID, BLK, BLMH, BMI1, BPNT1, BRIX1, BUB3, C11orf98, CA8, CAD, CALML5, CALR, CAMK4, CAMKK1, CAMKK2, CAND1, CAP1, CAPG, CAPN1, CAPZA1, CAPZA2, CAPZB, CARHSP1, CARM1, CARS1, CASP14, CASP3, CASP6, CASP7, CAT, CCAR2, CCT2, CCT3, CCT4, CCT5, CCT6A, CCT7, CCT8, CDC27, CDC40, CDC42, CDK1, CDK2, CDK5, CDK6, CELF1, CELF2, CENPV, CEPT1, CES3, CFAP20, CFL1, CHAMP1, CHEK2, CHORDC1, CISD1, CKAP5, CLIC1, CLTA, CLTC, CLUH, CMAS, CMPK1, CMPK2, CNN2, CNOT1, COL1A1, COL1A2, COPA, COPB1, COPB2, COPG1, COPG2, COPS5, COPS6, CORO1A, CORO1C, CORO7, COTL1, COX5B, CPNE1, CPNE3, CPT2, CRIP1, CS, CSDE1, CSE1L, CSK, CSN1S1, CSNK2A1, CSNK2B, CSRP1, CSTA, CSTF1, CTBP1, CTPS1, CWF19L1, CYB5R3, CYFIP1, CYFIP2, DAD1, DARS1, DBN1, DBR1, DCPH1, DCTD, DCTN5, DCXR, DDAH2, DDB1, DDX1, DDX17, DDX18, DDX21, DDX39B, DDX3X, DDX46, DDX5, DDX6, DEK, DENR, DFFA, DGKA, DHRS7, DHX15, DHX30, DHX36, DHX9, DIAPH1, DIMT1, DIP2B, DKC1, DLD, DNAJA1, DNAJA2, DNAJC13, DNAJC7, DNMT1, DNMT3A, DNPEP, DNTT, DPP3, DPYSL2, DRG1, DSC1, DSC3, DSG1, DSP, DSTN, DUS3L, DUT, DYNC1H1, DYNLL1, ECH1, ECHS1, ECM1, EED, EEF1A1, EEF1B2, EEF1G, EEF2, EEFSEC, EFTUD2, EIF1AX, EIF2A, EIF2AK2, EIF2B3, EIF2B4, EIF2S1, EIF2S2, EIF2S3, EIF3A, EIF3C, EIF3D, EIF3I, EIF3K, EIF3L, EIF4A1, EIF4A3, EIF4G1, EIF4G2, EIF5, EIF5A, EIF6, ELAC2, ELAVL1, ELMO1, ELOB, ELOC, ELOVL5, ELP1, ELP2, EMG1, ENO1, ENOPH1, EPRS1, ERH, ERO1A, ESD, ESYT1, ETFA, EXOSC1, EXOSC7, EXOSC9, EZR, FABP5, FAM120A, FAM133B, FANCI, FARSB, FASN, FAU, FDFT1, FDPS, FECH, FEN1, FER, FERMT3, FHIP2A, FHL1, FKBP1A, FKBP4, FKBP5, FLG, FLG2, FLII, FLNA, FLNB, FRG1, FUBP1, G6PD, GANAB, GAPDH, GART, GATD3, GDI1, GDI2, GEMIN5, GFPT1, GLOD4, GLRX, GLRX3, GLS, GLUD1, GMFG, GMPS, GNAI2, GNAS, GNB1, GNE, GNL1, GOT2, GPI, GRHPR, GRWD1, GSK3B, GSPT1, GSR, GSTK1, GSTM1, GSTM3, GSTO1, GSTP1, GSTZ1, GTF2I, GTF3C1, GTF3C4, H1-2, H1-3, H1-4, H1-5, HACD3, HADHA, HADHB, HAGH, HARS1, HAT1, HCFC1, HDAC1, HDGF, HDHD2, HDHD5, HIBCH, HK1, HMCES, HMGB1, HMGB2, HNRNPA0, HNRNPA1, HNRNPA2B1, HNRNPA3, HNRNPAB, HNRNPC, HNRNPD, HNRNPDL, HNRNPF, HNRNPH1, HNRNPK, HNRNPL, HNRNPLL, HNRNPM, HNRNPR, HNRNPU, HNRNPUL1, HNRNPUL2, HP1BP3, HPRT1, HRNR, HSD17B10, HSD17B4, HSP90AA1, HSP90AB1, HSP90B1, HSPA14, HSPA4, HSPA4L, HSPA5, HSPA8, HSPA9, HSPBP1, HSPD1, HSPE1, HSPH1, HUWE1, IARS1, IARS2, IDH1, IDH2, IDH3A, IDI1, IFI16, ILF2, ILF3, ILKAP, IMPA1, IMPDH2, INTS9, IPO4, IPO5, IPO7, IRAK1, IRAK4, IRF2BP2, ITK, ITPA, IVD, IVL, JUP, KARS1, KAT7, KCNAB2, KDELR1, KHDRBS1, KHSRP, KIF2A, KIF5B, KPLCE, KPNB1, KPRP, KRT1, KRT10, KRT13, KRT14, KRT16, KRT17, KRT2, KRT5, KRT6A, KRT6B, KRT77, KRT78, KRT80, KRT9, LANCL1, LARS1, LARS2, LASP1, LCK, LCP1, LDHA, LDHB, LGALS9, LIG3, LIMD2, LIMK1, LIMS1, LMNB1, LOC102724594, LPXN, LRPPRC, LRRC47, LRRC59, LRRFIP1, LRWD1, LSM12, LSM2, LSM7, LSS, LTA4H, LUC7L2, LYPLA2, MACROD1, MACROH2A1, MAP1A, MAP2K1, MAP2K2, MAP2K5, MAP4K1, MAP4K2, MAP4K5, MAPK14, MAPK3, MAPK8, MAPK9, MAPKAPK3, MAPRE1, MAST3, MASTL, MAT2A, MAT2B, MATR3, MBNL1, MBOAT7, MCM2, MCM3, MCM4, MCM5, MCM6, MCM7, MCTS1, MDH1, MDH2, MDN1, ME2, MED20, MED23, METAP1, MIF, MKRN2, MMS19, MOB1B, MOV10, MPC1, MRPL20, MRPL35, MRPS14, MSN, MT-ATP8, MT-CO2, MTA1, MTA2, MTCH2, MTHFD1, MTHFD1L, MTPN, MTREX, MYBBP1A, MYG1, MYH10, MYH9, MYL6, MYO18A, MYO1G, NAA15, NAA50, NAGK, NANS, NAP1L1, NAP1L4, NAPA, NARS1, NASP, NAT10, NAXD, NAXE, NCAPD2, NCBP1, NCKAP1L, NDRG3, NDUFS1, NDUFS2, NDUFV1, NEK7, NEK9, NELFB, NFX1, NFXL1, NHERF1, NIT1, NIT2, NME2, NNT, NOL11, NOLC1, NONO, NOP2, NOP56, NOP58, NPEPPS, NPLOC4, NPM1, NRDC, NSDHL, NSF, NSUN2, NT5DC1, NTPCR, NUCLEOLIN, NUDC, NUDCD1, NUP160, NUP205, NUP50, NUTF2, OCIAD2, OGDH, ORC5, OSBP, OSBPL8, OXSR1, P4HB, PA2G4, PAAF1, PABPC1, PAFAH1B1, PAICS, PAK1IP1, PAK2, PAPSS1, PARK7, PARP1, PCBP1, PCBP2, PCID2, PCMT1, PCNA, PDCD11, PDCD6IP, PDE12, PDHA1, PDHB, PDIA3, PDIA4, PDIA6, PDLIM1, PDS5A, PDS5B, PDXP, PEBP1, PEF1, PES1, PFAS, PFDN2, PFKP, PFN1, PGAM1, PGD, PGK1, PGM2, PHB1, PHF5A, PHF6, PHGDH, PITPNA, PITPNB, PITRM1, PKM, PKP1, PLAA, PLCG1, PMPCA, PMPCB, PNP, POF1B, POLD1, POLR2B, POLR2L, POP1, POP5, PPA1, PPA2, PPAT, PPIA, PPID, PPIE, PPIF, PPIG, PPIH, PPM1G, PPME1, PPP1CA, PPP1CC, PPP2R1A, PPP4C, PPP5C, PPP6C, PRDX1, PRDX2, PRDX3, PRDX5, PRDX6, PREB, PREP, PRKAA1, PRKCA, PRKDC, PRKRA, PRMT1, PRMT5, PRP4K, PRPF19, PRPF4, PRPF40A, PRPF6, PRPF8, PRPS1, PRPS2, PRPSAP2, PSAT1, PSMA1, PSMA2, PSMA3, PSMA4, PSMA5, PSMA6, PSMA7, PSMB1, PSMB2, PSMB3, PSMB5, PSMB6, PSMB8, PSMC2, PSMC6, PSMD1, PSMD10, PSMD11, PSMD14, PSMD2, PSMD4, PSMD6, PSMD7, PSME1, PSME2, PSMG1, PSMG2, PTER, PTGES3, PTPRC, PTRH2, PUM3, PWP2, PYCR2, PYGB, RAB14, RAB21, RAB5C, RAB7A, RABGGTA, RAC1, RAC2, RACK1, RAE1, RALY, RAN, RANBP1, RANBP2, RAP1B, RAP1GDS1, RARS1, RASA2, RB1, RBBP4, RBBP6, RBM14, RBM22, RBM39, RBM8A, RCC1, RCC2, RECQL, RFC3, RFC4, RFC5, RHOA, RHOG, RHOT1, RHOT2, RNASEH2A, RNASEH2B, RNF213, RNH1, RNPEP, RO60, RPA1, RPIA, RPL10, RPL10A, RPL11, RPL12, RPL13, RPL13A, RPL14, RPL15, RPL17, RPL18, RPL18A, RPL19, RPL21, RPL23, RPL23A, RPL24, RPL26, RPL27A, RPL28, RPL29, RPL3, RPL30, RPL31, RPL32, RPL34, RPL35, RPL35A, RPL36, RPL37, RPL37A, RPL38, RPL4, RPL5, RPL6, RPL7, RPL7A, RPL8, RPLP0, RPLP1, RPN1, RPS11, RPS12, RPS13, RPS14, RPS15A, RPS16, RPS17, RPS18, RPS19, RPS2, RPS20, RPS21, RPS23, RPS25, RPS26, RPS27A, RPS28, RPS29, RPS3, RPS3A, RPS4X, RPS5, RPS6, RPS6KA1, RPS6KA3, RPS6KA4, RPS6KA5, RPS8, RPS9, RPSA, RRBP1, RRM1, RRP1B, RSL1D1, RTCA, RTCB, RTRAF, RUVBL1, RXRB, S100A7, S100A8, S100A9, SAE1, SAMM50, SARS2, SCAF1, SCCPDH, SCRN1, SDHA, SEC22B, SEC23A, SEC23B, SEC24B, SEC24C, SEC24D, SEC61A1, SEH1L, SEPTIN1, SEPTIN6, SEPTIN7, SEPTIN9, SERBP1, SERPINB12, SERPINB3, SERPINB8, SF3A3, SF3B1, SF3B3, SF3B5, SF3B6, SFPQ, SFXN1, SGTA, SH2D1A, SHMT2, SLC25A1, SLC25A10, SLC25A11, SLC25A22, SLC25A3, SLC25A4, SLC25A5, SMAD2, SMARCA5, SMARCC1, SMC1A, SMS, SMU1, SND1, SNRNP200, SNRNP40, SNRPB, SNRPD2, SNRPD3, SNU13, SNX6, SORD, SPTAN1, SPTBN1, SRC, SRI, SRM, SRP19, SRP68, SRP72, SRP9, SRRM1, SRRM2, SRRT, SRSF1, SRSF11, SRSF3, SRSF4, SRSF7, SSRP1, ST13, STAG2, STAT1, STIP1, STK24, STK26, STK3, STK35, STK38, STK38L, STK39, STK4, STOML2, STRAP, STT3A, STT3B, STXBP3, SUCLG1, SUGT1, SUMO2, SUPT16H, SURF6, SYNCRIP, TAF15, TAF2, TAGLN2, TALDO1, TAOK3, TARDBP, TARS1, TBC1D4, TBCE, TBK1, TBL3, TCOF1, TCP1, TECR, TEX30, TFAM, TGM1, TGM3, THAP12, THOC1, THOC2, THOC3, THOC5, THOP1, THYN1, TIAL1, TIPRL, TKFC, TKT, TLK2, TLN1, TMEM11, TMEM205, TMEM263, TMEM33, TMSB4X, TMX2, TNPO1, TNPO3, TOMM70, TOP1, TOP2A, TOP2B, TPI1, TPM3, TPMT, TPP2, TRA2B, TRIM25, TRIM28, TRMT10C, TTLL12, TTN, TUBB, TUFM, TXN, TXNDC17, TXNDC5, TXNRD1, TYMS, U2AF2, U2SURP, UBA1, UBA2, UBA6, UBASH3B, UBE2I, UBE2M, UBE2V1, UBE3A, UBR4, UBR5, UCHL5, UFC1, ULK3, UNC13D, UPF1, UQCRFS1, UROD, USP11, USP14, USP3, USP48, USP5, USP7, USP9X, VAMP7, VAPA, VARS1, VAT1, VAV1, VCP, VDAC1, VDAC2, VDAC3, VPS29, VPS35, VRK1, WDHD1, WDR1, WDR12, WDR18, WDR3, WDR43, WDR75, WDR77, WDR82, XPNPEP1, XPO1, XPO5, XPO7, XPOT, XRCC5, XRCC6, XRN2, YARS1, YBX1, YWHAB, YWHAE, YWHAG, YWHAQ, YWHAZ, ZAP70, ZC3H15, ZC3HAV1, ZC3HC1, ZMYM2, ZMYM3, ZRANB2
Column: mmc4.xlsx-Probe_titration_in_lysate_n2-gene_name

Genes (2001): AAK1, AAMP, AARS1, AASDHPPT, ABCC1, ABCD3, ABCE1, ABCF1, ABCF2, ABHD10, ABHD13, ABHD14B, ABHD16A, ABHD6, ABRACL, ACAA1, ACAA2, ACACA, ACAD8, ACAD9, ACADM, ACADVL, ACAP1, ACAT1, ACAT2, ACIN1, ACLY, ACO2, ACOT13, ACOT7, ACOX1, ACP1, ACSF2, ACSF3, ACSL3, ACSL4, ACSS1, ACTG1, ACTL6A, ACTN1, ACTN4, ACTR10, ACTR1A, ACTR2, ACTR3, ADA, ADAR, ADAT2, ADD1, ADD3, ADH5, ADK, ADNP, ADRM1, ADSL, ADSS2, AFG3L2, AGK, AGL, AGO2, AGPS, AHCY, AHCYL1, AHSA1, AHSG, AIFM1, AIG1, AIMP1, AIMP2, AIP, AK2, AKR1A1, AKR1B1, AKR1C3, AKR7A2, AKT1, AKT2, ALAD, ALB, ALDH16A1, ALDH18A1, ALDH4A1, ALDH5A1, ALDH9A1, ALDOA, ALDOC, ALG1, ALOX12B, ANAPC7, ANP32A, ANP32B, ANP32E, ANXA1, ANXA11, ANXA2, ANXA6, ANXA7, AP1G1, AP1S1, AP2A1, AP2A2, AP2B1, AP2M1, AP2S1, AP3D1, APBB1IP, APEH, APEX1, API5, APMAP, APOA1, APOBEC3D, APPL1, APRT, AQR, ARCN1, ARF3, ARF4, ARF5, ARFGAP2, ARFGAP3, ARFRP1, ARG1, ARHGDIA, ARHGDIB, ARHGEF1, ARHGEF2, ARID1A, ARID2, ARL6IP4, ARL8A, ARMC6, ARPC1A, ARPC1B, ARPC2, ARPC3, ARPC4, ARRB2, ASH2L, ASMTL, ATAD3A, ATE1, ATG3, ATG4B, ATIC, ATL3, ATP13A1, ATP1A1, ATP2A2, ATP2B2, ATP5F1A, ATP5F1B, ATP5F1C, ATP5F1E, ATP5MF, ATP5MG, ATP5MJ, ATP5MK, ATP5PB, ATP5PD, ATP5PO, ATP6V0A2, ATP6V0D1, ATP6V1A, ATP6V1B2, ATP6V1H, ATXN10, ATXN2L, AURKA, AURKB, BABAM1, BABAM2, BAG2, BANF1, BAZ1A, BAZ1B, BCAP31, BCAS2, BCAT2, BCKDHB, BCLAF1, BCS1L, BDH1, BDH2, BID, BLK, BLVRA, BMI1, BNIP1, BOP1, BPNT1, BRD3, BRI3BP, BRIX1, BRSK1, BRSK2, BUB3, BUD31, C1QBP, C3, CA8, CACYBP, CAD, CALR, CAMK1D, CAMK2G, CAMK4, CAMKK1, CAMKK2, CAND1, CANX, CAP1, CAPG, CAPN1, CAPNS1, CAPRIN1, CAPZA1, CAPZA2, CAPZB, CARHSP1, CARM1, CARS1, CARS2, CASP2, CASP3, CASP6, CASP7, CAT, CBFB, CBX5, CCAR1, CCAR2, CCDC47, CCNK, CCNT1, CCT2, CCT3, CCT4, CCT5, CCT6A, CCT7, CCT8, CD3E, CDC123, CDC16, CDC23, CDC27, CDC37, CDC40, CDC42, CDIPT, CDK1, CDK10, CDK11B, CDK12, CDK13, CDK16, CDK17, CDK18, CDK2, CDK4, CDK5, CDK6, CDK7, CDK9, CDKL5, CDKN2AIP, CDS2, CELF1, CELF2, CENPV, CERS2, CERS6, CERT1, CES3, CFAP20, CFL1, CGGBP1, CHAF1B, CHAMP1, CHD1, CHD1L, CHD4, CHEK2, CHERP, CHI3L2, CHORDC1, CHUK, CHURC1, CIAO1, CILK1, CISD1, CKAP5, CLIC1, CLIC4, CLK1, CLK2, CLK3, CLK4, CLNS1A, CLPB, CLPP, CLPTM1, CLPTM1L, CLTA, CLTC, CMAS, CMPK1, CMTR1, CMTR2, CNBP, CNDP2, CNN2, CNOT1, CNOT10, COMT, COPA, COPB1, COPB2, COPE, COPG1, COPG2, COPS3, COPS4, COPS5, COPS6, CORO1A, CORO1C, CORO7, COTL1, COX4I1, COX5B, CPNE1, CPNE3, CPOX, CPSF1, CPSF2, CPSF6, CPSF7, CPT1A, CPT2, CRIP1, CRIPT, CRLF3, CRYL1, CS, CSDE1, CSE1L, CSK, CSN1S1, CSNK1A1, CSNK1E, CSNK2A1, CSNK2A2, CSNK2B, CSRP1, CSTB, CSTF1, CTBP1, CTNNBL1, CTPS1, CTR9, CTSA, CTSD, CUL1, CUL3, CUL4A, CUL4B, CWF19L1, CXorf38, CYB5B, CYB5R1, CYB5R3, CYBC1, CYCS, CYFIP1, CYFIP2, CYRIB, CZIB, DAD1, DAP3, DARS1, DAZAP1, DBN1, DBNL, DBR1, DCAF1, DCAF13, DCAF16, DCAKD, DCD, DCK, DCPH1, DCPS, DCTD, DCTN1, DCTN4, DCTN5, DCTN6, DCXR, DDAH2, DDB1, DDOST, DDX1, DDX17, DDX18, DDX21, DDX23, DDX27, DDX39A, DDX39B, DDX3X, DDX46, DDX5, DDX50, DDX6, DECR1, DEF6, DEK, DENR, DERA, DERL1, DGKA, DHCR24, DHCR7, DHPS, DHRS1, DHRS4, DHRS7, DHX15, DHX16, DHX30, DHX36, DHX37, DHX9, DIAPH1, DIMT1, DIP2B, DIS3, DKC1, DLD, DNAAF10, DNAJA1, DNAJA2, DNAJA3, DNAJB1, DNAJC11, DNAJC2, DNAJC7, DNM2, DNMT1, DNMT3A, DNPEP, DOCK2, DPAGT1, DPF2, DPM3, DPP3, DPP9, DPYSL2, DRAP1, DRG1, DRG2, DSC1, DSG1, DSP, DSTN, DSTYK, DTYMK, DUS3L, DUSP12, DUT, DYNC1H1, DYNC1I2, DYNLL1, DYNLL2, DYNLT1, DYRK1A, DYRK1B, ECH1, ECHS1, ECI2, EDC3, EDC4, EED, EEF1A1, EEF1B2, EEF1D, EEF1E1, EEF1G, EEF2, EFL1, EFTUD2, EIF1, EIF1AX, EIF2A, EIF2AK2, EIF2AK4, EIF2B1, EIF2B2, EIF2B3, EIF2B4, EIF2B5, EIF2S1, EIF2S2, EIF2S3, EIF3A, EIF3B, EIF3C, EIF3D, EIF3E, EIF3F, EIF3H, EIF3I, EIF3J, EIF3K, EIF3L, EIF4A1, EIF4A2, EIF4A3, EIF4B, EIF4E, EIF4G1, EIF4G2, EIF5, EIF5A, EIF5B, EIF6, ELAC2, ELAVL1, ELMO1, ELOB, ELOC, ELOVL5, ELP1, ELP2, EMC4, EMC8, EMG1, EML2, EMP3, ENDOD1, ENO1, ENOPH1, EPB41, EPHX1, EPHX2, EPRS1, ERAP1, ERCC2, ERG28, ERGIC1, ERH, ERI3, ERLIN2, ERO1A, ERP29, ESD, ESYT2, ETF1, ETFA, ETFB, ETFRF1, ETHE1, EVL, EWSR1, EXOSC1, EXOSC10, EXOSC2, EXOSC5, EXOSC7, EXOSC8, EXOSC9, EZR, FABP5, FADS2, FAF2, FAH, FAHD2A, FAM120A, FAM162A, FAM76A, FAM76B, FANCI, FARSA, FARSB, FASN, FBL, FBXO22, FBXO3, FCF1, FDFT1, FDPS, FDXR, FECH, FEN1, FER, FERMT3, FH, FHL1, FIBP, FKBP1A, FKBP3, FKBP4, FKBP5, FKBP8, FLG, FLG2, FLII, FLNA, FLNB, FN3KRP, FNTA, FOXK1, FRG1, FRYL, FTO, FUBP1, FUBP3, FUS, FYN, G3BP1, G6PC3, G6PD, GABARAPL2, GABPA, GAK, GALK1, GALK2, GALNT2, GANAB, GAPDH, GAR1, GART, GAS2, GATD3, GCDH, GCLC, GCLM, GDAP1, GDI1, GDI2, GEMIN5, GET3, GFM1, GFPT1, GGCT, GGH, GHITM, GIMAP1, GIMAP4, GIMAP5, GLO1, GLOD4, GLRX, GLRX3, GLRX5, GLS, GLUD1, GLUL, GLYR1, GMDS, GMFB, GMFG, GMPPB, GMPS, GNAI2, GNAI3, GNAQ, GNAS, GNB1, GNB1L, GNB2, GNE, GNL1, GNL3, GNPAT, GNPDA1, GOT2, GPATCH8, GPI, GPS1, GRB2, GRHPR, GRK2, GRK3, GRK6, GRPEL1, GRWD1, GSDMD, GSK3A, GSK3B, GSPT1, GSR, GSS, GSTK1, GSTM1, GSTM3, GSTO1, GSTP1, GTF2A2, GTF2I, GTF3C3, GTF3C4, GTPBP4, GYS1, H1-10, H1-2, H1-3, H1-4, H1-5, H2AX, H2AZ1, HACD2, HACD3, HACL1, HACL2, HADH, HADHA, HADHB, HAGH, HARS1, HAT1, HCFC1, HCLS1, HDAC1, HDAC2, HDAC3, HDGF, HDHD3, HDHD5, HEATR1, HERC5, HIBCH, HINT1, HK1, HK2, HLA-A, HLTF, HM13, HMBS, HMCES, HMGA1, HMGB1, HMGB2, HMGCS1, HMGN1, HMGN2, HMOX2, HNRNPA0, HNRNPA1, HNRNPA2B1, HNRNPA3, HNRNPAB, HNRNPC, HNRNPD, HNRNPDL, HNRNPF, HNRNPH1, HNRNPH2, HNRNPH3, HNRNPK, HNRNPL, HNRNPLL, HNRNPM, HNRNPR, HNRNPU, HNRNPUL1, HNRNPUL2, HP1BP3, HPF1, HPRT1, HSD17B10, HSD17B11, HSD17B12, HSD17B4, HSD17B7, HSDL1, HSDL2, HSP90AA1, HSP90AB1, HSP90B1, HSPA14, HSPA4, HSPA4L, HSPA5, HSPA8, HSPA9, HSPBP1, HSPD1, HSPE1, HSPH1, HUWE1, HYOU1, IAH1, IARS1, IARS2, ICMT, IDE, IDH1, IDH2, IDH3A, IDH3B, IDI1, IFI16, IGF2BP1, IGF2BP3, IGLL1, IKBKE, IKZF1, IKZF2, ILF2, ILF3, ILK, ILKAP, IMMT, IMPA1, IMPDH1, IMPDH2, INPP4A, INTS10, INTS13, INTS9, IPO4, IPO5, IPO7, IPO9, IQGAP1, IRAK1, IRAK4, IRF2BP1, IRF2BP2, ISOC1, ITK, ITPA, IVD, JUP, KARS1, KAT7, KCNAB2, KDM1A, KDM2A, KHDRBS1, KHSRP, KIF2A, KIF2C, KIF5B, KPLCE, KPNA2, KPNB1, KPRP, KRT1, KRT10, KRT14, KRT16, KRT17, KRT2, KRT5, KRT6A, KRT77, KRT78, KRT9, L2HGDH, LAMTOR3, LANCL1, LANCL2, LAP3, LARP1, LARS1, LARS2, LASP1, LATS1, LBR, LCK, LCMT1, LCP1, LDHA, LDHB, LETMD1, LGALS1, LGALS9, LIG1, LIG3, LIG4, LIMD2, LIMK1, LIMK2, LIMS1, LIPA, LMAN2, LMNB1, LMNB2, LNPEP, LOC102724594, LONP1, LPCAT3, LPP, LPXN, LRPPRC, LRRC47, LRRC59, LRRFIP1, LRWD1, LSM12, LSM2, LSM4, LSM6, LSM7, LSS, LTA4H, LUC7L, LUC7L2, LUC7L3, LYPLA1, LYPLA2, LYPLAL1, MACROD1, MACROH2A1, MAD2L1, MAEA, MAGOHB, MAGT1, MAIP1, MAP1A, MAP2K1, MAP2K2, MAP2K5, MAP2K6, MAP3K2, MAP3K4, MAP3K7, MAP4, MAP4K1, MAP4K2, MAP4K4, MAP4K5, MAPK1, MAPK12, MAPK14, MAPK3, MAPK8, MAPK9, MAPKAPK3, MAPRE1, MAPRE2, MARCKSL1, MARK2, MARK3, MAST3, MAST4, MASTL, MAT2A, MAT2B, MATR3, MBNL1, MBOAT7, MCCC2, MCM2, MCM3, MCM4, MCM5, MCM6, MCM7, MCMBP, MCTS1, MDH1, MDH2, MDN1, ME2, MECR, MED16, MED20, MED23, MEMO1, MERTK, METAP1, METTL26, METTL3, MGLL, MGST3, MICOS13, MIF, MIS18A, MKLN1, MKRN2, MMS19, MOB1B, MOB4, MOGS, MORF4L1, MOV10, MPC1, MPDU1, MPI, MPV17, MRPL14, MRPL32, MRPL35, MRPL37, MRPL46, MRPS11, MRPS12, MRPS14, MRPS18B, MRPS2, MRPS21, MRPS30, MRPS35, MSI2, MSN, MT-ATP6, MT-CO2, MTA1, MTA2, MTCH1, MTCH2, MTHFD1, MTHFD1L, MTPN, MTREX, MTX1, MYBBP1A, MYG1, MYH10, MYH9, MYL6, MYO18A, MYO1B, MYO1G, NAA10, NAA15, NAA35, NAA50, NACA, NAE1, NAGK, NAMPT, NANS, NAP1L1, NAP1L4, NAPA, NAPG, NARS1, NARS2, NASP, NAT10, NAXD, NAXE, NCAPD2, NCAPG, NCAPH, NCBP1, NCBP2, NCKAP1L, NDRG1, NDRG3, NDUFA2, NDUFB10, NDUFB5, NDUFB9, NDUFS2, NDUFS3, NDUFS6, NDUFS7, NDUFV1, NDUFV2, NEK1, NEK2, NEK3, NEK7, NEK9, NFKB1, NFXL1, NHERF1, NHLRC2, NHP2, NIF3L1, NIP7, NIPSNAP1, NIPSNAP2, NIT1, NIT2, NMD3, NME2, NMT1, NNT, NOAZFP, NOC2L, NOL10, NOL11, NOLC1, NONO, NOP16, NOP2, NOP56, NOP58, NOSIP, NPEPPS, NPLOC4, NPM1, NRDC, NSDHL, NSF, NSUN2, NT5C2, NT5C3B, NT5DC1, NT5DC2, NTMT1, NTPCR, NUCLEOLIN, NUDC, NUDCD1, NUDCD2, NUDT1, NUDT21, NUDT8, NUMA1, NUP107, NUP155, NUP160, NUP205, NUP210, NUP214, NUP37, NUP43, NUP50, NUP85, NUP93, NUP98, NUTF2, NXF1, OARD1, OAS3, OCIAD2, OGA, OGDH, OLA1, ORC4, OSBP, OSBPL8, OSGEP, OSTF1, OXCT1, OXSR1, P4HB, PA2G4, PAAF1, PABPC1, PABPC4, PABPN1, PAFAH1B1, PAFAH1B3, PAFAH2, PAICS, PAK1, PAK2, PANK4, PAPSS1, PARK7, PARN, PARP1, PARP16, PBK, PBRM1, PCBP1, PCBP2, PCID2, PCIF1, PCMT1, PCNA, PCYT2, PDCD11, PDCD2L, PDCD5, PDCD6IP, PDE12, PDHA1, PDHB, PDIA3, PDIA4, PDIA6, PDLIM1, PDPR, PDS5A, PDS5B, PDXDC1, PDXP, PEBP1, PES1, PFAS, PFDN2, PFDN5, PFDN6, PFKL, PFKP, PFN1, PFN2, PGAM1, PGAM5, PGAP1, PGD, PGGT1B, PGK1, PGLS, PGM1, PGM2, PGM2L1, PHB1, PHB2, PHF5A, PHF6, PHGDH, PHIP, PHKG2, PHPT1, PIGU, PIK3C3, PIK3CD, PIN4, PIP4K2A, PITPNA, PITPNB, PITPNC1, PITRM1, PKM, PKN1, PKP1, PLAA, PLCG1, PLGRKT, PLK4, PLPBP, PLRG1, PM20D2, PML, PMPCA, PMPCB, PNKP, PNN, PNP, PNPLA6, PNPT1, POGZ, POLA1, POLA2, POLD1, POLDIP3, POLR2A, POLR2B, POLR2D, POLR2G, POLR2L, POLRMT, POMP, POP1, POP4, PPA1, PPA2, PPAT, PPIA, PPIB, PPID, PPIE, PPIF, PPIG, PPIH, PPIL1, PPM1A, PPM1G, PPME1, PPP1CA, PPP1CB, PPP1R8, PPP2CA, PPP2R1A, PPP2R2A, PPP2R5D, PPP3CC, PPP5C, PPP6C, PPP6R3, PPT1, PPWD1, PRAF2, PRDX1, PRDX2, PRDX3, PRDX5, PRDX6, PREB, PREP, PRKAA1, PRKAB1, PRKACA, PRKAG1, PRKCA, PRKCB, PRKCH, PRKCQ, PRKDC, PRKRA, PRMT1, PRMT5, PRORP, PRPF19, PRPF3, PRPF38A, PRPF38B, PRPF4, PRPF40A, PRPF6, PRPF8, PRPS1, PRPS2, PRPSAP2, PSAT1, PSIP1, PSMA1, PSMA2, PSMA3, PSMA4, PSMA5, PSMA6, PSMA7, PSMB1, PSMB10, PSMB2, PSMB3, PSMB4, PSMB5, PSMB6, PSMB7, PSMB8, PSMB9, PSMC1, PSMC2, PSMC3, PSMC4, PSMC5, PSMC6, PSMD1, PSMD10, PSMD11, PSMD12, PSMD13, PSMD14, PSMD2, PSMD3, PSMD4, PSMD6, PSMD7, PSMD9, PSME1, PSME2, PSME3, PSMG1, PSMG2, PTBP1, PTCD3, PTDSS1, PTER, PTGES2, PTGES3, PTGR2, PTK2B, PTMA, PTPA, PTPN1, PTPN11, PTPN6, PTPRC, PTRH2, PUF60, PUM2, PUM3, PWP1, PWP2, PXMP2, PYCR1, PYCR2, PYGB, QNG1, QTRT2, RAB10, RAB14, RAB1A, RAB1B, RAB21, RAB2A, RAB7A, RABGGTA, RABGGTB, RAC1, RAC2, RACK1, RAD50, RAE1, RAF1, RALY, RAN, RANBP1, RANBP2, RANBP9, RANGAP1, RAP1B, RAP1GDS1, RARS1, RASA2, RB1, RBBP4, RBBP5, RBBP6, RBBP7, RBM12, RBM14, RBM22, RBM25, RBM3, RBM39, RBM4, RBM8A, RBMX, RBPJ, RBX1, RCC1, RCC2, RCHY1, RCL1, RDH11, RECQL, REEP5, RER1, RFC2, RFC3, RFC4, RFC5, RHOA, RHOF, RHOG, RHOT1, RHOT2, RIOX2, RIPK1, RLIG1, RNASEH2A, RNASEH2B, RNASEH2C, RNF114, RNF213, RNH1, RNMT, RNPEP, RNPS1, RO60, ROMO1, RP2, RPA1, RPA2, RPA3, RPIA, RPL10, RPL10A, RPL11, RPL12, RPL13, RPL13A, RPL14, RPL15, RPL17, RPL18, RPL18A, RPL19, RPL21, RPL22, RPL23, RPL23A, RPL24, RPL26, RPL27A, RPL28, RPL29, RPL3, RPL30, RPL32, RPL34, RPL35, RPL35A, RPL36, RPL37, RPL37A, RPL38, RPL4, RPL5, RPL6, RPL7, RPL7A, RPL8, RPLP0, RPLP1, RPLP2, RPN1, RPN2, RPP40, RPRD1B, RPS10, RPS11, RPS12, RPS13, RPS14, RPS15A, RPS16, RPS17, RPS18, RPS19, RPS2, RPS20, RPS21, RPS23, RPS25, RPS26, RPS27A, RPS28, RPS29, RPS3, RPS3A, RPS4X, RPS5, RPS6, RPS6KA1, RPS6KA3, RPS6KA4, RPS6KA5, RPS7, RPS8, RPS9, RPSA, RRBP1, RRM1, RRM2, RRP12, RRP1B, RRP9, RSL1D1, RSRC2, RTCA, RTCB, RTF2, RTN4, RTN4IP1, RTRAF, RUVBL1, RUVBL2, S100A4, S100A9, SAAL1, SACM1L, SAE1, SAFB, SAMM50, SAP18, SAR1A, SART3, SATB1, SCAF1, SCCPDH, SCP2, SCRN1, SCRN2, SDHA, SDHB, SDHD, SDR39U1, SEC11A, SEC13, SEC22B, SEC23A, SEC23B, SEC23IP, SEC24B, SEC24C, SEC24D, SEC31A, SEC61A1, SEC62, SEC63, SEH1L, SEPHS1, SEPTIN1, SEPTIN6, SEPTIN7, SEPTIN9, SERBP1, SERPINA1, SET, SF1, SF3A1, SF3A2, SF3A3, SF3B1, SF3B2, SF3B3, SF3B5, SF3B6, SFPQ, SFXN1, SGK3, SGTA, SH2D1A, SH3BGRL3, SHMT1, SHMT2, SIN3A, SKP1, SLC16A1, SLC16A3, SLC19A1, SLC25A1, SLC25A10, SLC25A11, SLC25A14, SLC25A17, SLC25A20, SLC25A22, SLC25A3, SLC25A30, SLC25A32, SLC25A4, SLC25A44, SLC25A5, SLC25A6, SLC35A1, SLC3A2, SLC66A2, SLC67A1, SLC7A5, SLFN11, SLK, SMAD2, SMAD4, SMARCA4, SMARCA5, SMARCC1, SMARCC2, SMC1A, SMC2, SMC3, SMC4, SMC6, SMCHD1, SMPD4, SMS, SMU1, SMYD3, SMYD5, SND1, SNRNP200, SNRNP40, SNRNP70, SNRPA, SNRPA1, SNRPB, SNRPC, SNRPD2, SNRPD3, SNU13, SNUPN, SNX6, SOAT1, SON, SORD, SPCS2, SPR, SPRR1B, SPRR2A, SPTAN1, SPTBN1, SPTLC1, SPTLC2, SRC, SRI, SRM, SRP14, SRP19, SRP54, SRP68, SRP72, SRP9, SRPK1, SRPK2, SRPRB, SRRM1, SRRM2, SRRT, SRSF1, SRSF10, SRSF11, SRSF2, SRSF3, SRSF4, SRSF5, SRSF6, SRSF7, SRSF9, SSB, SSR4, SSRP1, ST13, STAG2, STAM, STAMBPL1, STARD7, STAT1, STAT3, STAU1, STIP1, STK10, STK11, STK24, STK25, STK26, STK3, STK33, STK35, STK38, STK38L, STK39, STK4, STMN1, STOML2, STRAP, STRBP, STT3A, STT3B, STXBP1, STXBP2, STXBP3, SUB1, SUCLA2, SUCLG1, SUCLG2, SUGT1, SUMO2, SUPT16H, SUPT4H1, SURF4, SUZ12, SYNCRIP, SYVN1, TAF15, TAGLN2, TALDO1, TAOK1, TAOK2, TAOK3, TAP1, TAP2, TARDBP, TARS1, TARS2, TATDN1, TBCA, TBCB, TBCD, TBCE, TBK1, TBL1XR1, TBL2, TBL3, TCEA1, TCOF1, TCP1, TDP2, TECR, TEX30, TFAM, TFG, THEM6, THOC1, THOC2, THOC3, THOC5, THOC6, THOP1, THRAP3, THUMPD1, THUMPD3, THYN1, TIA1, TIAL1, TIGAR, TIMCC, TIMM23, TIMM44, TIMM50, TIPRL, TK2, TKT, TLE3, TLK1, TLK2, TLN1, TM9SF2, TM9SF3, TMCO1, TMED10, TMED2, TMED7, TMEM109, TMEM135, TMEM201, TMEM205, TMEM209, TMEM214, TMEM263, TMEM33, TMEM41A, TMEM43, TMEM70, TMPPE, TMSB10, TMSB4X, TMX1, TMX2, TNPO1, TNPO2, TNPO3, TOMM34, TOMM40, TOMM70, TOP1, TOP2A, TOP2B, TPI1, TPM3, TPM4, TPMT, TPP2, TPR, TPT1, TRA2B, TRAF2, TRAF5, TRAM1, TRAP1, TRAPPC8, TRIM21, TRIM25, TRIM27, TRIM28, TRMT1, TRMT10C, TRMT1L, TRMT5, TRRAP, TSFM, TSG101, TSLIG3B, TSN, TTC1, TTC9C, TTK, TTLL12, TTN, TUBA1B, TUBB, TUBG1, TUBGCP2, TUFM, TUSC3, TWF2, TXN, TXNDC17, TXNDC5, TXNL1, TXNRD1, TYMS, TYW3, U2AF2, U2SURP, UAP1, UBA1, UBA2, UBA3, UBA6, UBAP2, UBAP2L, UBE2I, UBE2M, UBE2O, UBE2V1, UBE2V2, UBE3A, UBL5, UBR4, UBR7, UBTF, UCHL5, UFC1, ULK3, UMPS, UNC13D, UPF1, UQCC1, UQCRC1, UQCRC2, UQCRH, URB1, URB2, UROD, USP11, USP14, USP22, USP3, USP5, USP7, UTP20, UTP4, VAPA, VAPB, VARS1, VASP, VAT1, VAV1, VAV3, VBP1, VCP, VDAC1, VDAC2, VDAC3, VIM, VPS11, VPS13C, VPS26A, VPS26B, VPS29, VPS33B, VPS35, VPS36, VPS39, VPS4A, VPS4B, VRK1, VTA1, WARS1, WDHD1, WDR1, WDR11, WDR12, WDR18, WDR3, WDR36, WDR43, WDR5, WDR74, WDR75, WDR77, WDR82, WDR89, WRNIP1, XPNPEP1, XPO1, XPO5, XPO7, XPOT, XRCC1, XRCC5, XRCC6, XRN2, YARS1, YBX1, YES1, YWHAB, YWHAE, YWHAG, YWHAH, YWHAQ, YWHAZ, YY1, ZAP70, ZC3H11A, ZC3H14, ZC3H15, ZC3H7A, ZC3HAV1, ZC3HAV1L, ZFR, ZGPAT, ZMPSTE24, ZMYM2, ZMYM3, ZMYM4, ZNF207, ZNF326, ZNF346, ZNF512, ZNF598, ZNF800, ZRANB2, ZW10, ZYX
Column: mmc4.xlsx-Time_titration_n1-gene_name

Paper: PMC12076712 (part 9 of 13)
